Paper: PMC7368865
Gene lists read by software from the paper's tables and supplementary files (Rummagene). Names were converted to human gene symbols, whatever the organism studied; row order is not kept.

Column: 335_2020_Article_9835.nxml--Huang_et_al
Caption: far. Therefore, we evaluated results of a large cohort of adults (Wahl et al. 20**1**)  Overlapping genes affected by changes in DNA methylation in obese children (Fradin et al. 2017; Huang et al. 2015) and obese adults (Wahl et al. 2017)MAD1L1CBFA2T3CPT1AHDAC4P4HB
Genes (19): SLCO3A1, SBNO2, STK40, ABCC5, MAD1L1, FAM53B, EEFSEC, CHD3, GABBR1, CPNE6, KCNQ1, CD247, SYNJ2, ARID1B, SH2B2, SLC43A1, IGFBP6, CNTN1, RPS6KA2

Column: 335_2020_Article_9835.nxml--Fradin_et_al
Genes (5): CPT1A, CBFA2T3, P4HB, HDAC4, MAD1L1
